Paper: PMC10646736
Source: Rummagene, which extracts columns of genes from supplementary tables. Genes are given as human symbols even where the study used another organism, and not in the table's order.

Column: ijp-18-415.nxml--Resistance
Caption: resistance genes, while in 5 macrolide-resistant isolates (8.6%), all resistance genes were observed (RP19; **Table 3**)  Combination pattern of resistance encoding genes among erythromycin-resistant strains of S. aureusMRSAN = 38, n (%)RP1RP2RP3RP4RP5RP6RP7RP8RP9RP10RP11RP12RP13RP14RP15RP16RP17RP18RP19
Genes (15): SLC9A6 ABCA4 IMPDH1 PRPF3 RP2 RHO TULP1 RP9 PDCD2 PRPF31 PRPF8 CRB1 CA4 RP1 RPGR
